Gene lists read by software from the paper's tables and supplementary files (Rummagene). Names were converted to human gene symbols, whatever the organism studied; row order is not kept.

Genes (10): AIG1 ALG11 ARHGAP18 ATP1A1 GPSM3 RHOC SPTB TPD52L2 UXS1 ZYX
Column: ijms-25-11940.nxml-Table_1-Unnamed_1

Paper: PMC11593536
